Paper: PMC7047200
Gene lists read by software from the paper's tables and supplementary files (Rummagene). Names were converted to human gene symbols, whatever the organism studied; row order is not kept.

Column: fpls-11-00125.nxml--Unnamed_4
Caption: all fused gene from chromosome 9 (Yaf9), and SWR1 COMPLEX 4 (Swc4)/Eaf2 subunits ( **Table 1**)  NuA4 conserved subunits from yeast to humansD. melanogaster (TIP60)E(Pc)EAF6ING3TIP60dTRA1Domino/p400MRGBPMRG15DMAP1GAS41Act1BAF53
Genes (8): ACTL6A DMAP1 ING3 KAT5 MEAF6 MORF4L1 MRGBP YEATS4
